Source: Rummagene, which extracts columns of genes from supplementary tables. Genes are given as human symbols even where the study used another organism, and not in the table's order.

Genes (1571): A1BG, AAK1, ABCB1, ABCC1, ABHD17A, ABHD2, ABI1, ABI3, ABLIM1, ACAP2, ACSL3, ACSL4, ACTB, ACTG1, ACTN4, ADAM10, ADAM17, ADAM8, ADAR, ADGRE5, ADGRG1, ADIPOR2, ADK, ADNP, ADSL, ADSS2, AEBP2, AFG2A, AFTPH, AGFG1, AGO3, AGO4, AGPAT4, AGPS, AGTPBP1, AGTRAP, AHCTF1, AHNAK, AKAP10, AKAP13, AKNA, AKT3, ALDOA, ALKBH7, ALOX5AP, ANAPC11, ANAPC16, ANKIB1, ANKRD11, ANKRD12, ANKRD13C, ANKRD17, ANKRD36C, ANKRD44, ANP32B, ANXA1, ANXA2, ANXA5, ANXA6, AOAH, AP1G1, AP1S2, AP3B1, APBA2, APBB1IP, APC, APMAP, APOBEC3G, APOL6, APRT, AQR, ARAP2, ARB2A, ARF5, ARFGEF1, ARFGEF2, ARHGAP15, ARHGAP25, ARHGAP26, ARHGAP9, ARHGDIA, ARHGDIB, ARHGEF3, ARID1A, ARID1B, ARID2, ARID4A, ARID4B, ARIH1, ARL15, ARL4C, ARL6IP4, ARL6IP5, ARMH3, ARPC1B, ARPC2, ARPC3, ARPC5L, ASAP1, ASCC3, ASH1L, ASXL2, ATAD1, ATAD2B, ATF6, ATF7IP, ATF7IP2, ATG13, ATG14, ATG16L1, ATG7, ATM, ATOSA, ATP11B, ATP2A2, ATP2B1, ATP2B4, ATP5F1D, ATP5F1E, ATP5IF1, ATP5MC2, ATP5MC3, ATP5ME, ATP5MF, ATP5MG, ATP5MJ, ATP5MK, ATP5PD, ATP5PF, ATP6V0C, ATP6V0E1, ATP6V1F, ATP6V1G1, ATP6V1H, ATP8A1, ATP9B, ATR, ATRX, ATXN1, ATXN2, ATXN7, ATXN7L1, AUH, AUTS2, AVL9, B2M, B4GALT1, B4GALT5, BABAM2, BACH2, BANF1, BAX, BAZ2A, BBLN, BBX, BCAP31, BCAS3, BCL11B, BCL2, BEX2, BHLHE40, BIN1, BIN2, BIRC3, BIRC6, BLOC1S1, BLTP1, BMAL1, BORCS5, BPTF, BRAF, BRD1, BRWD1, BSG, BTAF1, BTBD1, BTBD10, BTBD9, BTF3, BTG2, C12orf57, C12orf75, C19orf53, C1QBP, C1orf21, CA5B, CAB39, CALM1, CALM2, CALM3, CALR, CAMK1D, CAMK2D, CAMK4, CAMKMT, CAP1, CAPNS1, CAPRIN1, CAPZA1, CARD11, CASD1, CASK, CASP1, CAST, CBFA2T2, CBLB, CCDC47, CCDC57, CCDC66, CCDC85B, CCDC88C, CCDC91, CCDC93, CCL4, CCL5, CCNH, CCNI, CCNL1, CCNT2, CCR7, CCSER2, CD164, CD2, CD226, CD244, CD247, CD27, CD300A, CD320, CD37, CD3D, CD3E, CD44, CD46, CD48, CD5, CD52, CD53, CD55, CD63, CD7, CD74, CD81, CD84, CD96, CD99, CDC14A, CDC25B, CDC27, CDC42, CDC42EP3, CDC42SE2, CDC50A, CDC73, CDK13, CDK17, CDK2AP2, CDKAL1, CDKN1B, CDKN2D, CDR2, CDYL, CELF1, CELF2, CEMIP2, CENPC, CEP350, CEP78, CEP85L, CERT1, CFL1, CFLAR, CHCHD2, CHD1, CHD6, CHD7, CHD8, CHD9, CHN2, CHST11, CHST12, CIB1, CIRBP, CISD3, CKLF, CLASP1, CLASP2, CLEC2B, CLEC2D, CLIC1, CLIC3, CLIP1, CLIP4, CLTC, CMC1, CMIP, CMTM7, CNBP, CNN2, CNOT2, CNOT4, CNOT6L, CNOT9, CNTRL, COG5, COL6A2, COMMD6, COP1, COPA, COPS9, CORO1A, COTL1, COX4I1, COX5A, COX5B, COX6A1, COX6B1, COX6C, COX7A2, COX7B, COX7C, COX8A, COXFA4, CPD, CPSF6, CPT1A, CRADD, CREBBP, CRIP1, CSNK1A1, CSNK1D, CSNK2A1, CST7, CTNNB1, CTPS1, CTSC, CTSD, CTSW, CUL3, CUL5, CUTA, CUX1, CX3CR1, CXCR3, CYBA, CYLD, CYRIB, CYTH1, DAD1, DAZAP2, DBI, DCAF5, DCP1A, DDHD1, DDX17, DDX6, DENND1B, DENND4A, DENND4C, DENND6A, DGKA, DGKD, DHRS7, DHX8, DHX9, DIAPH1, DIAPH2, DICER1, DIP2A, DIP2B, DIS3L2, DLG1, DMTF1, DMXL1, DNAJB1, DNAJC1, DNAJC13, DNAJC8, DOCK10, DOCK11, DOCK2, DOCK8, DOK2, DOP1A, DPYD, DSTN, DTHD1, DUSP1, DUSP5, DYM, DYNC1H1, DYRK1A, ECD, ECH1, ECPAS, EDF1, EEF1A1, EEF1B2, EEF1D, EEF2, EFHD2, EFR3A, EHBP1, EHMT1, EID1, EIF1, EIF2A, EIF2AK2, EIF3E, EIF3F, EIF3G, EIF3H, EIF3K, EIF3L, EIF4B, EIF4E3, EIF4G3, EIF5A, ELL2, ELMO1, ELOB, ELP1, ELP2, ELP4, EMB, EML4, EMP3, EMSY, ENO1, EOMES, EPB41, EPB41L4A, EPC2, EPHA4, EPS15, EPS15L1, ERAP2, ERBIN, ERC1, ESYT2, ETNK1, ETS1, ETV6, EXOC2, EXOC4, EXOC6B, F2R, FAF1, FAF2, FAM133B, FAM168B, FAR1, FARS2, FAU, FBXL17, FBXL20, FBXL4, FBXO11, FBXO33, FBXO34, FBXW11, FBXW7, FCGR3A, FCHSD2, FCRL6, FER, FGFBP2, FGR, FHIP2A, FIS1, FKBP5, FKBP8, FLNA, FLT3LG, FNBP1, FNDC3A, FNDC3B, FOS, FOSB, FOXJ3, FOXK2, FOXN3, FOXO1, FOXP1, FRS2, FRYL, FTH1, FTL, FTO, FUBP1, FUS, FUT8, FXYD5, FYN, GABARAP, GALNT11, GAPDH, GAPVD1, GATA3, GATAD2A, GATAD2B, GBF1, GBP1, GBP2, GBP5, GIGYF2, GIT2, GLCCI1, GLG1, GLIPR1, GLIPR2, GLS, GMDS, GMFG, GNA13, GNAI2, GNG2, GNG5, GNLY, GNPTAB, GOLGA4, GPATCH8, GPBP1L1, GPCPD1, GPHN, GPR65, GPRIN3, GPSM3, GSTP1, GTF2I, GTF3A, GUK1, GXYLT1, GYPC, GZMA, GZMB, GZMH, GZMK, GZMM, H2AZ1, H3-3A, H3-3B, H4C3, HCST, HDAC8, HDDC2, HEATR1, HECTD1, HECTD4, HELB, HELZ, HERC1, HERC3, HERC4, HERPUD1, HIBCH, HIGD2A, HINT1, HIPK1, HIPK3, HIVEP2, HIVEP3, HLA-A, HLA-B, HLA-C, HLA-DPA1, HLA-DPB1, HLA-DRA, HLA-DRB1, HLA-DRB5, HLA-F, HMBOX1, HMGB1, HMGN2, HNRNPA1, HNRNPDL, HNRNPH1, HOOK3, HOPX, HPCAL1, HSH2D, HSPB1, HTT, HUWE1, HYCC2, ICAM3, ICE1, ID2, IDH2, IDS, IFITM1, IFITM2, IFITM3, IGF2R, IKZF1, IKZF2, IKZF3, IL10RA, IL2RB, IL2RG, IL32, IL6ST, IL7R, ILRUN, IMMP2L, IMPDH2, INO80D, INPP4A, INPP4B, INPP5D, INVS, IP6K1, IPO7, IQCB1, IQGAP1, IQGAP2, IRAG2, IREB2, IRF1, ISG20, ITCH, ITFG1, ITGA4, ITGA6, ITGAL, ITGAM, ITGAV, ITGB1, ITGB2, ITK, ITPKB, ITPR2, JAK2, JAZF1, JMJD1C, JTB, JUN, JUNB, JUND, KANSL1, KANSL2, KAT2B, KAT6A, KAT6B, KCMF1, KCNA3, KCNQ5, KDELR2, KDM2A, KDM2B, KDM3B, KDM5A, KDM6A, KDM7A, KIAA0232, KIDINS220, KIF13B, KIF1B, KIR2DL3, KIR3DL1, KIR3DL2, KIZ, KLF12, KLF13, KLHL24, KLRB1, KLRC2, KLRC3, KLRD1, KLRF1, KLRG1, KMT2A, KMT2C, KPNA1, KRAS, KRT10, KRTCAP2, LAG3, LAMTOR1, LAPTM5, LCK, LCOR, LCORL, LCP1, LDHB, LDLRAP1, LEF1, LEPROTL1, LGALS1, LGALS3, LIMD2, LITAF, LMBR1, LMTK2, LNPEP, LONP2, LPCAT1, LPGAT1, LPP, LRBA, LRCH3, LRPPRC, LRRFIP1, LSM7, LSP1, LSR, LTB, LY6E, LYAR, LYN, LYST, MACF1, MAF1, MAL, MALT1, MAML2, MAN1A1, MAN1A2, MAN2A1, MAP2K4, MAP2K5, MAP3K1, MAP3K2, MAP3K3, MAP3K4, MAP3K5, MAP3K7, MAP3K8, MAP4, MAP4K4, MAP4K5, MAPK1, MAPK14, MAPK8, MAPRE2, MARCHF6, MARCHF7, MARK3, MATK, MBD5, MBNL1, MBNL2, MBP, MBTPS1, MCL1, MCM9, MCOLN2, MCRIP1, MCTP2, MCUB, MDFIC, MDH2, MDM2, MDM4, MED13, MED13L, MED23, MEF2A, METRNL, MFSD6, MICOS10, MIF, MINDY3, MKLN1, MLLT10, MLLT6, MON2, MPP7, MRE11, MRPL10, MRPL41, MSH3, MSL2, MSN, MT-ND3, MT2A, MTERF4, MVB12B, MXRA7, MYBL1, MYCBP2, MYH9, MYL12A, MYL12B, MYL6, MYLIP, MYO1F, MYO1G, MYO5A, MYO6, MYO9B, MZT2A, MZT2B, N4BP1, NAA15, NAA38, NAA50, NACA, NAP1L1, NAP1L4, NBAS, NCALD, NCAM1, NCBP1, NCK2, NCKAP1L, NCOA1, NCOA2, NCOA3, NCOA6, NCOR2, NCR3, NDFIP1, NDUFA1, NDUFA12, NDUFA3, NDUFA6, NDUFB10, NDUFB11, NDUFB2, NDUFB4, NDUFB7, NDUFB9, NDUFS5, NDUFS8, NEDD8, NEDD9, NEK7, NELL2, NEMF, NF1, NFAT5, NFATC2, NFATC3, NFE2L2, NFKB1, NFKBIA, NHERF1, NIBAN1, NIN, NINJ1, NIPBL, NKG7, NKTR, NLRC5, NME2, NOP53, NOP58, NOSIP, NPAT, NPC1, NPEPPS, NPM1, NR1D2, NR2C2, NRF1, NSA2, NSD1, NSF, NSMCE2, NUCB2, NUFIP2, NUP153, NUP160, NUP54, NUP98, OAZ1, ODF2L, OGA, OGDH, OGT, OPA1, OPTN, ORC2, OSBPL3, OSBPL8, OST4, OSTF1, OXNAD1, P2RY8, PABPC1, PACS1, PAFAH1B1, PAM, PAN3, PARK7, PARP15, PARP8, PASK, PATL2, PAXX, PBXIP1, PCBP1, PCCA, PCED1B, PCGF5, PCM1, PCNX1, PCNX2, PCSK7, PDCD6IP, PDE3B, PDE4D, PDE7A, PDGFD, PDIA3, PDS5A, PDS5B, PDZD8, PELI1, PFDN5, PFN1, PGAM1, PHACTR2, PHACTR4, PHC3, PHF21A, PHF3, PHIP, PHKB, PHTF2, PI4KA, PIAS1, PICALM, PIK3C2A, PIK3IP1, PIK3R1, PIK3R5, PIM1, PIM2, PIP4K2A, PITPNC1, PKN1, PKN2, PLAAT4, PLAC8, PLCL2, PLEK, PLEKHA2, PLP2, PNPLA8, PNRC1, POLR2L, POM121, POMP, PPA1, PPDPF, PPIA, PPIB, PPM1B, PPP1CA, PPP1CB, PPP1R12A, PPP1R12B, PPP1R15A, PPP1R16B, PPP1R18, PPP1R2, PPP2R2A, PPP2R2B, PPP2R5A, PPP2R5C, PPP2R5E, PPP3CA, PPP3CC, PPP4R3A, PPP6R3, PRDM1, PRDM2, PRDX1, PRDX5, PRELID1, PREP, PRF1, PRIM2, PRKACB, PRKAG2, PRKCB, PRKCH, PRKCQ, PRKDC, PRKX, PRNP, PRPF8, PRR13, PRRC2B, PRRC2C, PRSS23, PSMA1, PSMB1, PSMB10, PSMB3, PSMB9, PSME1, PSME2, PSME4, PSPC1, PTBP2, PTBP3, PTEN, PTGDR, PTMA, PTMS, PTP4A1, PTP4A2, PTPN11, PTPN12, PTPN18, PTPN22, PTPN4, PTPRA, PTPRC, PTPRCAP, PTPRJ, PUM2, PYHIN1, QKI, QTMAN, R3HCC1L, R3HDM1, R3HDM4, RAB10, RAB27A, RAB3GAP2, RAB5IF, RAB8B, RABAC1, RABGAP1L, RAC1, RAC2, RACK1, RAD51B, RAF1, RALA, RALGAPA1, RALGAPA2, RALGAPB, RAN, RANBP2, RANBP9, RAP1B, RAP1GAP2, RAP1GDS1, RAPGEF1, RAPGEF2, RASA2, RASA3, RASGRP1, RASSF1, RASSF3, RB1, RB1CC1, RBM25, RBM26, RBM3, RBM33, RBM34, RBM38, RBM5, RBMS1, RC3H1, RC3H2, RCAN3, RCOR1, RCOR3, REL, RELL1, REPS1, RERE, RESF1, REV3L, RFTN1, RFX3, RFX7, RGCC, RGS10, RHOA, RHOG, RHOH, RICTOR, RIF1, RIPK1, RIPOR2, RLF, RNF115, RNF125, RNF13, RNF149, RNF166, RNF168, RNF169, RNF181, RNF19A, RNF213, RNF216, RNF38, RNF4, RNGTT, ROCK1, ROMO1, RORA, RPL10, RPL10A, RPL11, RPL12, RPL13, RPL13A, RPL14, RPL15, RPL17, RPL18, RPL18A, RPL19, RPL21, RPL22, RPL23, RPL23A, RPL24, RPL26, RPL27, RPL27A, RPL28, RPL29, RPL3, RPL30, RPL31, RPL32, RPL34, RPL35, RPL35A, RPL36, RPL36A, RPL36AL, RPL37, RPL37A, RPL38, RPL39, RPL4, RPL41, RPL5, RPL6, RPL7, RPL7A, RPL8, RPL9, RPLP0, RPLP1, RPLP2, RPRD2, RPS10, RPS11, RPS12, RPS13, RPS14, RPS15, RPS15A, RPS16, RPS17, RPS18, RPS19, RPS2, RPS20, RPS21, RPS23, RPS24, RPS25, RPS26, RPS27, RPS27A, RPS28, RPS29, RPS3, RPS3A, RPS4X, RPS4Y1, RPS5, RPS6, RPS6KA3, RPS6KA5, RPS7, RPS8, RPS9, RPSA, RPTOR, RRAS2, RSF1, RSL1D1, RTKN2, RUNX1, RUNX3, S100A10, S100A11, S100A4, S100A6, S1PR1, S1PR4, S1PR5, SAMD3, SAMHD1, SAMSN1, SAP18, SARAF, SASH3, SATB1, SCAF11, SCAF8, SCAND1, SCFD1, SCFD2, SCLT1, SCML4, SEC24B, SEC24C, SEC61A1, SEC61G, SECISBP2, SEL1L, SELENOH, SELENOW, SELL, SEMA4D, SENP5, SENP6, SERF2, SERINC5, SERPINB9, SETBP1, SETD2, SETD5, SETX, SF3B5, SFMBT2, SFXN1, SGCD, SGMS1, SGPP1, SH2D2A, SH3BGRL3, SH3KBP1, SH3YL1, SHISA5, SHLD2, SIDT1, SIK3, SIMC1, SIPA1L1, SKAP1, SKP1, SLC16A7, SLC17A5, SLC20A1, SLC25A26, SLC25A33, SLC25A5, SLC25A6, SLC2A3, SLC38A1, SLC44A2, SLC4A7, SLC9A9, SLCO3A1, SLF1, SLFN12L, SLFN5, SLMAP, SMAD3, SMAP2, SMARCA2, SMARCA5, SMARCC1, SMCHD1, SMDT1, SMG1, SMYD3, SND1, SNRK, SNRPD2, SNRPF, SNTB1, SNX13, SNX25, SOAT1, SOD1, SORL1, SOS1, SOS2, SP100, SP3, SPCS1, SPEN, SPIDR, SPINT2, SPN, SPOCK2, SPON2, SPTAN1, SPTBN1, SREBF2, SREK1, SRGN, SRP14, SRPK2, SRRM2, SRSF11, SS18, SS18L2, SSBP4, SSH2, SSR2, SSR4, ST6GAL1, ST8SIA4, STAG1, STAG2, STAT1, STAT3, STAT4, STIM1, STIM2, STING1, STK10, STK17B, STK38, STK39, STK4, STMN3, STOM, STRN, STRN3, STT3B, STX16, STXBP5, SUB1, SUCLG2, SUCO, SUGP2, SUMF1, SUMO2, SUPT4H1, SUSD1, SUSD3, SUSD6, SYNE1, SYNE2, SYNRG, SYTL2, SYTL3, TAB2, TAF10, TAFA1, TAGLN2, TANC2, TAOK3, TASOR2, TBC1D1, TBC1D15, TBC1D22A, TBC1D5, TBCA, TBCK, TBL1X, TBL1XR1, TBX21, TC2N, TCF12, TCF7, TDRD3, TENT2, TENT4B, TESPA1, TET2, TFDP2, TGFB1, TGFBR2, TGFBR3, THADA, THRAP3, THUMPD2, TIGIT, TIMP1, TIPARP, TKT, TLE5, TLK1, TLK2, TLN1, TM9SF3, TMA7, TMCC3, TMEM117, TMEM123, TMEM131, TMEM131L, TMEM135, TMEM14B, TMEM160, TMEM165, TMEM181, TMEM219, TMEM238, TMEM245, TMEM258, TMEM39A, TMEM62, TMEM87A, TMSB10, TMSB4X, TNFAIP3, TNFRSF1B, TNFSF8, TNIK, TNKS, TNKS2, TNPO1, TNRC6A, TNRC6B, TOB1, TOMM5, TOMM7, TOP2B, TOX, TP53BP2, TPI1, TPM3, TPP2, TPST2, TPT1, TRAF5, TRANK1, TRAPPC1, TRAPPC10, TRAPPC9, TRERF1, TRIM33, TRIM37, TRIO, TRIP12, TRIR, TRMT112, TRPC4AP, TRPM7, TRPS1, TSC22D3, TSEN54, TSG101, TSHZ1, TSPAN14, TSPAN5, TSPO, TSTD1, TTC17, TTC38, TTC39C, TULP4, TUT4, TUT7, TXK, TXN, TXNDC11, TYROBP, UBA52, UBA6, UBAC2, UBB, UBC, UBE2K, UBE2L6, UBE2R2, UBE4A, UBL3, UBL5, UBQLN1, UBR1, UBR2, UBR3, UBR5, UBXN1, UCP2, UFC1, UGGT1, UHRF2, UMAD1, UQCR10, UQCR11, UQCRB, UQCRH, UQCRQ, USP10, USP15, USP24, USP25, USP28, USP3, USP34, USP47, USP9X, USPL1, UTRN, UTY, UXT, VAMP8, VAV3, VCL, VIM, VMP1, VPS13B, VPS13C, VPS13D, VPS28, VPS8, VRK2, VSIR, VTI1A, VWA8, WAC, WAPL, WDR26, WDR33, WDR7, WDR70, WDR83OS, WNK1, WWOX, XCL1, XKR6, XPO6, XPR1, XRN1, YBX1, YES1, YME1L1, YPEL3, YWHAB, YWHAQ, YWHAZ, ZBED4, ZBTB1, ZBTB20, ZBTB38, ZBTB44, ZC3HAV1, ZCCHC7, ZDHHC20, ZEB1, ZEB2, ZFAND3, ZFP36, ZFP36L2, ZFR, ZFX, ZMYND11, ZNF107, ZNF148, ZNF292, ZNF331, ZNF407, ZNF431, ZNF609, ZNF638, ZNF644, ZNF652, ZNF683, ZNF708, ZNF83, ZNF91, ZNF92, ZNHIT1, ZNRF2, ZSWIM6, ZZEF1, ZZZ3
Column: 44321_2025_338_MOESM3_ESM.xls-DEG_clusters_TRDV3-Unnamed_1

Paper: PMC12808275 (part 3 of 3)
